Paper: PMC7851827
Gene lists read by software from the paper's tables and supplementary files (Rummagene). Names were converted to human gene symbols, whatever the organism studied; row order is not kept.

Column: mmr-23-03-11863.nxml--Genes
Caption: triplicate for each sample. Primer pairs used in the present study are listed in **Table I**  Gene specific primer sequences for reverse transcription-quantitative PCRIL-1IL-6TNF-αMMP1MMP3MMP13ACTB
Genes (6): ACTB IL1B IL6 MMP1 MMP13 MMP3
